Gene lists read by software from the paper's tables and supplementary files (Rummagene). Names were converted to human gene symbols, whatever the organism studied; row order is not kept.

Genes (5): C4A, CCT4, CTSG, KRT8, MPO
Column: rbccv-28-04-0518.nxml--Author_s_roles_responsibilities
Caption: CGSRBBMCFREAARGMPOKO

Paper: PMC4389429
